Gene lists read by software from the paper's tables and supplementary files (Rummagene). Names were converted to human gene symbols, whatever the organism studied; row order is not kept.

Genes (7): ANGPT2, COL1A1, COL1A2, CTSK, FGFR1, NTRK2, PDGFB
Column: fcell-11-1193217.pdf-1-Unnamed_0

Paper: PMC10294225
